Paper: PMC3934132
Gene lists read by software from the paper's tables and supplementary files (Rummagene). Names were converted to human gene symbols, whatever the organism studied; row order is not kept.

Column: jrd-59-225.nxml--Gene
Caption: then incubated separately with a primary antibody in blocking buffer specific to each protein (**Table 2**)  Primary antibodies for Western blottingCOX-1COX-2PGFSPGESCBR1Beta-actin
Genes (5): PTGES, AKR1C3, PTGS2, GAPDH, CBR1
